Paper: PMC11652071
Gene lists read by software from the paper's tables and supplementary files (Rummagene). Names were converted to human gene symbols, whatever the organism studied; row order is not kept.

Column: mmc1.pdf-4-Unnamed_1
Genes (6): COQ2 CUBN NPHS1 NPHS2 PLCE1 WT1
